Source: Rummagene, which extracts columns of genes from supplementary tables. Genes are given as human symbols even where the study used another organism, and not in the table's order.

Genes (5): GAPDH BRCA1 ATM RAD51 GZMM
Column: 12870_2023_4150_MOESM2_ESM.docx-0-Gene
Caption: parental ages, the fraction of 2X nuclei increased in the fourth generation alone (Fig. **S2**)  Supplementary Material 2

Paper: PMC10031922
